Paper: PMC3660174
Source: Rummagene, which extracts columns of genes from supplementary tables. Genes are given as human symbols even where the study used another organism, and not in the table's order.

Column: 1471-2164-14-234.nxml--Unnamed_0; 1471-2164-14-234.pdf-8-Unnamed_0
Caption: nucleotide sequence database using the BLASTN algorithm to identify similar sequences. 4,141 hits representing 6**3**  Estimation of minimum number of toxin genes transcribed into the venom gland transcriptomes of newborn (N) and adult (A) C. s. simusToxin family5'-NTaseBPPCRISPCTLGCHYAKUNLAONGFPDEPLA2SVMPSPVEGF
Genes (8): ALDH7A1, GC, IL4I1, KDM5D, NGF, SRPX2, TFF2, VEGFA
